Gene lists read by software from the paper's tables and supplementary files (Rummagene). Names were converted to human gene symbols, whatever the organism studied; row order is not kept.

Genes (6): CD83, CD80, ICAM1, CD40, CD86, CD14
Column: 41467_2021_27447_MOESM1_ESM.xlsx-Fig_3_and_Supp_Fig_7-antigen; 41467_2021_27447_MOESM2_ESM.xlsx-Fig_3_and_Supp_Fig_7-antigen

Genes (8): ICAM1, CD274, CD40, CD80, CD209, CD83, CCR7, CD86
Column: 41467_2021_27447_MOESM1_ESM.xlsx-Fig_4_DCs_and_Supp_Fig_11_12_21-antigen; 41467_2021_27447_MOESM2_ESM.xlsx-Fig_4_DCs_and_Supp_Fig_11_12_21-antigen

Paper: PMC8677717
